Source: Rummagene, which extracts columns of genes from supplementary tables. Genes are given as human symbols even where the study used another organism, and not in the table's order.

Genes (104): A4GALT, ADA2, ADCY4, AGAP2, ALPK3, ATG16L2, BCL3, BNC2, C1QTNF6, CAVIN3, CCN1, CCNJL, CD37, CHLSN, CIDEB, CLCNKA, CLDN15, CMYA5, CPEB4, CRELD1, CUX1, CX3CL1, DAB2IP, DBP, DDAH1, DEF6, DIXDC1, DMPK, EHBP1L1, FAM178B, GCNT2, GNG7, HLA-DPA1, HLA-DPB1, HLX, HOXA3, HOXA5, HSPB7, ICAM3, IRF2BPL, ITPRIPL2, KCNK7, LINGO3, LRBA, LRFN1, LTB4R, LTB4R2, MAB21L2, MAFK, MAGI1, MAP3K11, MAP4K1, MFHAS1, MMP14, MPL, MRPL52, MYBPC3, MYO1F, MYO1G, NAV2, NFIC, NFIX, NHSL1, NINJ2, NR2F6, PALM2AKAP2, PBX1, PDLIM2, PITPNC1, PLCB2, PLEKHG2, PLXNA1, PRKAG2, PRRT3, PTGIS, RARA, RASAL3, RAVER1, RGS14, RGS3, RHOB, RHOF, RIN2, RIN3, RPS16, SIDT2, SIX5, SLC44A2, SPHK2, SPI1, TAGLN, TAOK3, TEAD2, TENT2, TMEM184A, TNFAIP2, TNS3, TPM2, TPRG1, TTYH3, WIZ, WWTR1, ZNF385A, ZNF423
Column: 41467_2021_24710_MOESM4_ESM.xlsx-Supplementary_Data_1-Supplementary_Data_1_Genes_overlapped_with_the_top_100_loci_predicted_by_EWASplus_to_have_the_highest_overall_prediction_scores_for_AD
Caption: In addition, of the top **1**  Supplementary Data 1–11

Paper: PMC8298578
